Paper: PMC9487943
Gene lists read by software from the paper's tables and supplementary files (Rummagene). Names were converted to human gene symbols, whatever the organism studied; row order is not kept.

Column: TEMI_A_2109515_SM3034.docx-1-Name
Caption: Supplemental Material  Click here for additional data file
Genes (13): RPS13, RPS25, RPS5, RPS21, RPS20, RPS18, RPS17, RPS24, RPS19, PSMD1, RPS23, RPS16, RPS15
